Paper: PMC9445434
Gene lists read by software from the paper's tables and supplementary files (Rummagene). Names were converted to human gene symbols, whatever the organism studied; row order is not kept.

Column: Table1.XLSX-Sheet1-Short_name
Caption: Click here for additional data file
Genes (44): TRPM4 SLC7A11 TYRP1 VEGFA BAP1 PSMD8 ALOX15 CDKN1A LYRM4 CHMP2A SAT1 TP53 TRPV2 FERMT3 GNAQ TGFB1 MID1 FMNL1 RPL8 SLC1A5 HSPA5 DPP4 HM13 LETMD1 LPCAT3 RPL32 GPX4 HSPB1 EIF1AX CYSLTR2 PTP4A3 SLC25A38 CALHM2 GNA11 PLCB4 ECM1 TRPC3 SCO2 SFXN3 ATP5MC3 CARS1 TRPM2 PPARA SF3B1
